Paper: PMC5548131
Source: Rummagene, which extracts columns of genes from supplementary tables. Genes are given as human symbols even where the study used another organism, and not in the table's order.

Column: v1.xml-Table_1-Unnamed_0
Genes (51): AKT1, ALK, APC, ATM, BRAF, CDH1, CDKN2A, CSF1R, CTNNB1, EGFR, ERBB2, ERBB4, EZH2, FBXW7, FGFR1, FGFR2, FGFR3, FLT3, GNA11, GNAQ, GNAS, HNF1A, HRAS, IDH1, IDH2, JAK2, JAK3, KDR, KIT, KLHL6, KRAS, MET, MLH1, MPL, NOTCH1, NPM1, NRAS, PDGFRA, PIK3CA, PTEN, PTPN11, RB1, RET, SMAD4, SMARCB1, SMO, SRC, STK11, TP53, VHL, XPO1
